Gene lists read by software from the paper's tables and supplementary files (Rummagene). Names were converted to human gene symbols, whatever the organism studied; row order is not kept.

Genes (501): AADACL3 ABCA4 ABCC12 ABCC8 ACCSL ACTC1 ACTN2 ADAMTS18 ADAMTS9 ADAMTSL1 ADAMTSL3 ADCY2 ADCY8 ADCYAP1R1 ADGRB2 ADGRF4 ADGRF5 ADGRG7 ADGRL3 AGRN AIPL1 ALDH1L1 ALKBH7 AMER3 AMOTL2 ANAPC13 ANO4 ARHGAP28 ARHGAP36 ARHGEF25 ASTN1 ATP12A ATP1A2 ATP4A B3GALT5 B3GAT3 BASP1 BCAM BPIFB1 BPIFB4 BRINP1 C10orf71 C19orf53 C1QA C1orf94 C20orf203 C4orf54 C8orf74 CA5A CABP1 CACNA1B CACNA1G CACNA1S CALHM1 CALHM4 CAMK2B CAPN11 CAPN9 CASQ2 CASR CASTOR1 CATSPER1 CAVIN3 CBR1 CCDC102A CCDC106 CCDC154 CCDC60 CD276 CDH20 CEBPD CEND1 CES3 CES5A CGNL1 CHIA CHRNB4 CISD3 CKB CKMT1A CLCA1 CLEC11A CNGA3 CNTNAP5 COL1A1 COL20A1 COL22A1 COL2A1 COL4A2 COL4A5 COL5A1 COMTD1 COXFA4L2 CPLANE2 CPNE7 CPT1C CRIP1 CROCC2 CRX CSMD2 CTRC CX3CL1 CXCR4 CXCR5 CYP19A1 CYP4A11 DAB2IP DACT2 DAO DCXR DEFA1 DEGS2 DGCR6L DIO2 DIPK1C DMBT1 DOHH DPF1 DPP6 DPP7 DRC5 DRC7 DRD1 DRD2 DSCAM DSCAML1 DUSP2 DYTN EGFL7 EGFL8 EGFR ELAVL4 ELF5 ELN EMC6 EMP2 ENTREP1 EPHA10 EPHA5 EPHB3 EPN3 ERMN ERVV-2 ESPN EVA1B EXTL1 F12 FADS3 FAM13C FAM174C FAM220A FAM78B FAT3 FBLN2 FBXO17 FBXO22 FDX2 FER1L6 FGFRL1 FLYWCH2 FMN2 FNDC1 FRMD1 FRMPD2 FRRS1L FSD1 GABRP GADD45GIP1 GALNT17 GALNT18 GCKR GDNF GFAP GGTLC2 GHRHR GIMAP2 GJB4 GJC2 GLI2 GOLGA6L1 GOLGA6L2 GOLGA6L22 GOLGA6L6 GP2 GP9 GPR26 GPR78 GPRC5A GPRC5C GPSM1 GPX6 GRIA1 GRIK3 GRIN2A GRM4 GRM8 GSG1L GTF2IRD1 GULP1 GZMM H1-4 H2AC11 H2AC20 H2BC11 H4C11 H4C2 HABP2 HAP1 HBQ1 HECW1 HES6 HID1 HMCN2 HMGB4 HMGCLL1 HNF1B HNF4A HNRNPCL3 HRAS HRG HSD3B7 HSF4 HUNK HYAL3 IER2 IGDCC4 IGFBP6 IGFN1 IGLL5 IGSF1 IL1RAPL1 IL4I1 INSRR INSYN1 ISOC2 ITGA7 ITPRID1 ITPRIPL1 JOSD2 KANK4 KCNG4 KCNIP3 KCNK7 KCNK9 KCNT1 KCTD17 KIAA1549L KIAA1755 KIF1A KIF6 KIFC2 KIRREL1 KLC3 KNCN KPNA7 KRT26 KRT6A KRT86 LAMA1 LAMC3 LCN8 LDHD LIFR LIM2 LIN28B LPA LRATD1 LRP3 LRP4 LRRC15 LRRC4C LRRC74B LYNX1 MAGEA9 MAGEA9B MAP3K6 MAPK11 MAPK12 MAPK4 MASP1 MATK MATN1 METTL26 MICOS13 MIF MLPH MMP2 MPG MRFAP1L1 MROH2B MRPL53 MRPL55 MST1R MUC12 MUC17 MUC2 MUC3A MUC5AC MYH13 MYH7 MYOM3 MYPN NALF1 NAT14 NBL1 NDUFA13 NDUFA3 NDUFB7 NFATC4 NLGN4X NME2 NOS1 NOTCH4 NPFFR1 NPSR1 NPY4R NR2F2 NRAP NRK NTN3 NTRK1 NTRK3 NUBP2 NUDT14 NUDT8 NXF2 NXF2B OGDHL OPCML OPLAH OPRK1 OTOG P2RY14 PABPC1L2B PAMR1 PARP10 PASD1 PATE1 PAX7 PAXX PCBP4 PCDH7 PCDHA4 PCDHB1 PCK1 PCP2 PDE11A PDXP PDZRN4 PGLYRP4 PHETA1 PIK3C2G PIRT PKD1L2 PKHD1 PKNOX2 PKP1 PLA2G4E PLA2G5 PLCXD3 PNLIPRP1 POLD1 POLE3 POM121L2 POU6F2 PPAN PPP1R15A PPP2R2C PRAMEF15 PRAMEF5 PRAMEF8 PRAMEF9 PRKAA2 PRMT8 PROM2 PRR29 PRSS55 PSD PSG2 PSG4 PSG8 PSG9 PTCHD4 PTGIS PTPN5 PTPRN PTPRU PTRH1 PVRIG PYCARD RGMA RHOJ RIN1 RNF183 ROR2 RP1L1 RPL13 RPL17-C18orf32 RRAS RSPO2 RTL9 RXRG S1PR4 SALL1 SCGB2A2 SEL1L2 SERPINA5 SERTAD1 SF3B5 SFTPC SHANK2 SHISA6 SHISAL1 SHPK SLC17A7 SLC19A3 SLC1A7 SLC22A2 SLC25A22 SLC26A9 SLC30A3 SLC4A3 SLC6A1 SLC6A2 SLCO2A1 SMIM1 SMIM10L2B SMIM21 SORCS1 SPATA31A1 SPATA31A3 SPATA31C2 SPATA31E1 SPMIP5 SPTBN4 SRCIN1 SRRM4 SS18L2 SSUH2 ST8SIA2 STRA6 SVOP SYN1 SYT13 TACC2 TBATA TENM2 TFAP2B TFPT THSD7B TIMM13 TMEM125 TMEM130 TMEM160 TMEM191B TMEM239 TMEM256 TNFRSF18 TNFRSF4 TNNI1 TNNT2 TOMM22 TOPAZ1 TOX3 TP53I13 TPO TPRN TRABD2B TRAPPC6A TREX2 TRIM29 TSKU TSPAN19 TSPAN4 TSPO TSPYL1 UBTD1 UGT3A1 UHMK1 UMOD UNC79 UPK3A USH1C VANGL2 VAX1 WDR97 WFDC1 WSCD1 WT1 XAGE1B XKR5 YIPF2 ZAN ZBTB7C ZDHHC1 ZDHHC22 ZGPAT ZNF423 ZP2 ZSCAN5B ZSCAN5C
Column: Table_1.xlsx-S3-DEGs-Unnamed_142

Genes (40): ACBD7 ATP2B2 BASP1 BID CEBPD DNLZ ENTREP1 FAM220A FBXO32 FEN1 FITM1 GPC1 H2AC11 H2AC20 HBA1 HBA2 HBB IER2 IL1RAPL1 INHBB JAZF1 KPNA7 KRT79 LCN8 LRRC71 NPFFR1 NR2F6 ORAI3 PALM2AKAP2 PCDHA4 PIK3R2 PPP1R3G RPP25L S1PR1 SYT13 TNR TSPYL1 UPP1 VANGL2 ZDHHC12
Column: Table_1.xlsx-S3-DEGs-Unnamed_144

Genes (82): ABCD1 ACTC1 ADAMTS9 ADGRA2 AGRN ANKRD24 ARHGEF25 BBC3 C10orf95 CALHM1 CASR CCL2 CCL5 CCL8 CSMD2 CXCL10 CXCR3 DEFB1 DLK2 DTX4 DUSP18 ELF5 FOXD4L6 GPD1L GULP1 H1-4 H4C11 H4C5 HERC5 HESX1 HUNK IFI44 IFI44L IFI6 IFIT1 IFITM3 IL4I1 IRF7 ISG15 ITPRIPL1 KCNH1 KIFC1 KIRREL1 KLHDC7B LAMP3 LGALS3BP LMO2 LRRC4C MGAT2 MMGT1 MPP2 MPV17L2 MS4A12 MX1 OAS1 OTOF P2RX6 PCDHGC3 PGPEP1 PHYHD1 PLD5 PLEKHG4B POLE3 PPFIA3 PPP1R15A RSAD2 RSPO2 SIGLEC1 SMCO2 SPATA2L SPMIP5 SSNA1 STEAP2 TEAD3 TFAP2B TMEM253 TRUB2 UGT3A1 UNC5A USP18 ZBTB39 ZGPAT
Column: Table_1.xlsx-S3-DEGs-Unnamed_146

Genes (98): ADGRE2 AGR2 AKAP19 ANXA10 AQP11 ATP8B1 B3GAT2 B3GNT2 BAG4 BAG5 BID BORCS5 CAMK2N1 CBLIF CCDC6 CCR1 CD24 CD302 CLOCK CNTD1 DDAH1 DIO1 DUXB EIF4EBP2 EPGN ESR2 FAM220A FAP FEM1C FOXN3 GNA13 H2BC12 HAPSTR1 HBA1 HBA2 HBB HBD HNRNPA1L2 IFIT2 IFIT3 INO80D JAZF1 KCNJ15 LIPT1 LITAF LRRC8C MAML1 MARCKS MGAT2 MNS1 MRPL50 MYOZ2 MYRIP MZT1 OMD P2RY8 PALM2AKAP2 PDC PELI2 PHACTR2 PROB1 PSPN PTGES3L-AARSD1 RGS19 RMI1 RNF144B RNF24 RNF43 SAMD8 SHOC1 SLC35G2 SLC60A1 SLITRK4 SMNDC1 SNTB1 SPDYE1 STX19 SUMO3 THAP5 THAP9 TMEM170B TMEM65 TRIM59 TSHB UBE2B UPP1 URGCP-MRPS24 VASN YOD1 ZBTB2 ZFP37 ZNF14 ZNF235 ZNF41 ZNF443 ZNF460 ZNF765 ZNF805
Column: Table_1.xlsx-S3-DEGs-Unnamed_148

Genes (1924): AADACL3 AAMP AARSD1 ABCA2 ABCA4 ABCA7 ABCB6 ABCC12 ABCC8 ABCD1 ABCF3 ABHD11 ABHD14A ABHD16A ABHD17A ABHD8 ACADS ACADVL ACAP1 ACAP3 ACBD4 ACCSL ACD ACER1 ACHE ACOT7 ACP4 ACP5 ACRBP ACSF2 ACTC1 ACTN2 ACTN3 ACY1 ADA ADAM15 ADAMTS14 ADAMTS18 ADAMTS9 ADAMTSL1 ADAMTSL3 ADAP1 ADCK5 ADCY2 ADCY6 ADCY8 ADCYAP1R1 ADGRB2 ADGRE5 ADGRF5 ADISSP ADPRS ADRM1 ADSS1 AEBP1 AFMID AGPAT2 AGRN AIFM3 AIP AIPL1 AK1 AKR1A1 AKT1 AKT1S1 ALDH1L1 ALDH4A1 ALDOA ALDOC ALKBH5 ALKBH7 ALYREF AMDHD2 AMER3 AMOTL2 AMPD2 ANAPC11 ANAPC13 ANKRD24 ANO4 ANO8 ANO9 ANTKMT ANXA6 AP1G2 AP1S1 AP5Z1 APBB1 APC2 APEH APH1A APOBEC3A APOBEC3G APOBEC3H APOBR APRT AQP3 ARAP1 ARFGAP2 ARFRP1 ARHGAP28 ARHGAP36 ARHGAP4 ARHGAP45 ARHGDIB ARHGEF1 ARHGEF19 ARHGEF25 ARHGEF4 ARID5A ARL2 ARL6IP4 ARL6IP5 ARMC5 ARMC6 ARMH1 ARNT2 ARRDC1 ARSA ARVCF ASIC1 ASIC3 ASL ASMTL ASPSCR1 ASTN1 ATAD3A ATAD3B ATG101 ATG2A ATG4D ATG9B ATP12A ATP13A2 ATP1A2 ATP1A3 ATP4A ATP5F1D ATP5MC2 ATP6V0B ATP6V0D1 AUP1 AURKAIP1 AVPR2 AXIN1 B3GALT5 B3GAT3 B3GNT8 B4GALT2 B4GALT7 BABAM1 BAIAP3 BAK1 BAP1 BATF BAX BBC3 BBLN BCAM BCAT2 BCKDHA BCKDK BCL3 BEST4 BIN1 BLOC1S1 BMP1 BMP8A BOLA2 BOLA2B BOP1 BPIFB1 BRAT1 BRF2 BRINP1 BRMS1 BRSK1 BSCL2 BTBD2 BUD23 C10orf71 C10orf95 C12orf57 C14orf39 C16orf86 C19orf25 C19orf53 C1QA C1QB C1orf122 C1orf94 C2 C20orf203 C21orf58 C22orf15 C2CD4D C3 C4orf54 C8orf74 CA11 CA5A CABP1 CACFD1 CACNA1B CACNA1G CACNA1S CACNB1 CACTIN CADM4 CALHM1 CALHM2 CAMK2B CAPG CAPN1 CAPN11 CAPN12 CAPN9 CARD11 CARD9 CARMIL2 CASQ2 CASR CASTOR1 CATSPER1 CAVIN3 CCDC102A CCDC106 CCDC107 CCDC12 CCDC124 CCDC134 CCDC137 CCDC142 CCDC154 CCDC167 CCDC183 CCDC22 CCDC24 CCDC33 CCDC40 CCDC51 CCDC60 CCDC74B CCDC78 CCDC85B CCDC86 CCDC88B CCHCR1 CCL5 CCL8 CD151 CD247 CD27 CD276 CD2BP2 CD300C CD300LG CD320 CD37 CD52 CD6 CD68 CD7 CD79B CD81 CD82 CD8B2 CDC20 CDC34 CDC37 CDC42BPG CDCA5 CDCP1 CDH20 CDHR2 CDK10 CDK3 CDK5 CDK5RAP3 CDKN1A CDT1 CEBPD CELSR2 CEND1 CENPX CEP131 CERS4 CES3 CES5A CFAP119 CFAP410 CGNL1 CHCHD5 CHCHD6 CHIA CHID1 CHLSN CHMP1A CHPF CHRNA2 CHRNB4 CHST13 CHTF18 CIAO2B CIAO3 CIB1 CIC CIDEB CIMIP2A CIRBP CISD3 CKB CLCA1 CLCN1 CLCN7 CLDN5 CLDND2 CLEC11A CLEC18A CLEC18B CLIC3 CLIP2 CLMB CLN3 CLN6 CLPP CLTB CLUH CMTM3 CMTM5 CNGA3 CNTNAP5 COL15A1 COL18A1 COL1A1 COL20A1 COL22A1 COL2A1 COL4A2 COL5A1 COL6A2 COL7A1 COMMD4 COMT COMTD1 COPE COPZ2 CORO1A CORO1B CORO6 CORO7 COX14 COX4I1 COX5B COX6B1 COXFA4L2 CPLANE2 CPNE7 CPSF1 CPT1C CRACR2B CRELD2 CRIP1 CRIP2 CROCC2 CRX CSK CSMD2 CSNK1E CSRNP1 CST3 CSTB CTDSP1 CTRC CTSD CTSF CTSW CTU1 CTU2 CUEDC2 CUL7 CUL9 CX3CL1 CXCR3 CXCR4 CXCR5 CXXC1 CYB5D1 CYBA CYC1 CYP27A1 CYP2D7 CYP4A11 CYP4F8 CYTH2 CYTH4 D2HGDH DAB2IP DACT2 DALRD3 DAO DAPK3 DBI DBP DCAF15 DCHS1 DCPS DCXR DDA1 DDOST DDRGK1 DDT DDX23 DDX39A DDX41 DDX49 DDX54 DEF6 DEF8 DEFA1 DEGS2 DES DEXI DGAT1 DGCR6L DGKQ DGKZ DHPS DHRS13 DHX16 DHX38 DIO2 DIPK1B DIPK1C DISP3 DLG4 DLGAP3 DLK2 DMBT1 DNAH1 DNAI2 DNAJB2 DNAJC4 DNAJC5 DNAL4 DNLZ DNPH1 DOCK6 DOHH DOK1 DOK2 DPEP2NB DPEP3 DPM3 DPP6 DPP7 DPP9 DPYSL4 DRAP1 DRC12 DRC5 DRC7 DRD1 DRD2 DSCAM DSCAML1 DUS1L DUS3L DUSP2 DVL1 DVL2 DXO DYNC2I2 DYRK1B DYTN E2F1 E4F1 EBP ECE2 ECH1 ECI1 ECSIT EDC4 EDF1 EEF1D EEF1G EEF2 EFHD2 EFNB1 EGFL7 EGFL8 EGFR EGLN2 EIF3G EIF3I EIF3K EIF4A1 EIF4EBP1 EIF6 ELAVL4 ELF5 ELMO3 ELN ELOB ELP5 EMC6 EMC9 EMID1 EMILIN1 EML2 EMP2 EMP3 ENDOG ENG ENGASE ENHO ENKD1 ENO1 ENO3 ENPP7 ENTPD6 EPHA1 EPHA10 EPHA5 EPHB3 EPN3 EPS8L2 EPX ERBB2 ERCC2 ERF ERVV-2 ESPN ESRRA ETHE1 ETNK2 ETV3L EVA1B EVI5L EVPL EXD3 EXOC3L1 EXOC7 EXOSC5 EXTL1 EYA4 F12 F2RL3 FAAH FAAP100 FAAP20 FADS2 FADS3 FAM13C FAM151A FAM174C FAM178B FAM219B FAM3A FAM3D FAM50A FANCE FARSA FASTK FASTKD4 FAU FBLN2 FBXL15 FBXL19 FBXL6 FBXO17 FBXO2 FBXO24 FBXO44 FBXO6 FBXW5 FBXW9 FCGBP FCGRT FCHO1 FCN2 FDPS FDX2 FDXR FER1L6 FERMT3 FES FGFBP2 FGFRL1 FIBP FIS1 FIZ1 FKBP2 FKBP8 FLAD1 FLG FLII FLNA FLT3LG FLYWCH2 FMN2 FNDC1 FOLR2 FOLR3 FPGS FREY1 FRMD1 FRMPD2 FRRS1L FSCN2 FSD1 FSTL3 FTL FTSJ3 FUOM FUT7 FZR1 G6PC3 G6PD GAA GABRP GADD45B GADD45GIP1 GALE GALK1 GALNT17 GALNT18 GALT GAMT GAPDH GAS2L1 GAS6 GATA1 GCAT GCHFR GCKR GDI1 GDNF GEMIN4 GET3 GFUS GGT1 GGTLC2 GHDC GHRHR GIMAP2 GIPC1 GIPR GIT1 GJB4 GJC2 GLI2 GLI4 GLYCTK GMPPB GNA15 GNB2 GNGT2 GNLY GNMT GOLGA6B GOLGA6L1 GOLGA6L2 GOLGA6L22 GOLGA6L6 GOLGA8T GP2 GP9 GPAA1 GPAT2 GPC1 GPD1 GPR108 GPR137 GPR162 GPR26 GPR35 GPR78 GPRC5A GPRC5C GPS1 GPSM1 GPT GPX4 GRAP GRAPL GRIA1 GRID1 GRID2IP GRIK3 GRIN2A GRK2 GRK6 GRM4 GRM8 GRN GRWD1 GSDMD GSG1L GSS GSTP1 GTF2F1 GTF2H4 GTF2IRD1 GTF3C5 GTPBP3 GTPBP6 GUCA1B GUK1 GULP1 GZMH GZMM H1-4 H2AC11 H2AC20 H2BC11 H4C11 H4C2 H4C5 HABP2 HACL2 HAGH HAGHL HAP1 HAUS7 HAX1 HBEGF HBM HBQ1 HCFC1R1 HCK HCST HDAC11 HDAC5 HDAC6 HDGFL2 HDHD5 HECW1 HELZ2 HES6 HEXIM2 HGH1 HID1 HINT2 HIRIP3 HK3 HLA-DPB1 HLA-DRB1 HLA-G HMCN2 HMG20B HMGB4 HMGCLL1 HNF1B HNF4A HNRNPCL3 HOMER3 HRAS HRG HROB HSD17B10 HSD17B8 HSD3B7 HSF4 HSFX1 HSPBP1 HSPG2 HTRA2 HUNK HYAL2 HYAL3 HYI ICAM2 ICAM3 IDH3G IER2 IFI27 IFI27L1 IFI27L2 IFI30 IFI35 IFITM1 IFITM2 IFITM3 IFITM5 IFRD2 IGDCC4 IGFBP6 IGFN1 IGLL5 IGSF1 IGSF8 IKBKE IKBKG IL21R IL27RA IL40 IL4I1 IL4R IL9R IMP4 IMPA2 IMPDH2 INKA1 INO80B INPPL1 INSRR INSYN1 INTS1 INTS11 IPO4 IRF3 IRF7 IRF9 ISG15 ISOC2 ISYNA1 ITGA2B ITGA7 ITGB7 ITIH1 ITIH3 ITM2C ITPKC ITPRID1 ITPRIPL1 IZUMO4 JMJD8 JOSD2 KANK4 KAT5 KATNB1 KCNAB2 KCNG4 KCNH1 KCNH3 KCNIP3 KCNK16 KCNK5 KCNK7 KCNK9 KCNN4 KCNQ1 KCNT1 KCTD17 KCTD19 KEAP1 KHK KHNYN KIAA1549L KIAA1755 KIF18B KIF19 KIF1A KIF6 KIFC1 KIFC2 KIFC3 KIRREL1 KLC2 KLC3 KLC4 KLF16 KLHDC3 KLHDC7B KLHL17 KLHL25 KMT5C KNCN KRABD3 KRT13 KRT18 KRT26 KRT6A KRT7 KRT86 KRTCAP2 KYAT1 LAG3 LAGE3 LAMA1 LAMB2 LAMB3 LAMC3 LAMTOR2 LAMTOR4 LARGE2 LAT LAT2 LCK LCN12 LCN8 LDHD LENG1 LGALS1 LGALS2 LGALS3BP LGALS4 LILRA4 LILRA5 LIM2 LIMK1 LIMS2 LIN28B LIN37 LLGL1 LLGL2 LMAN2 LMF1 LMF2 LMNA LMNB2 LMTK3 LOC102724159 LOC400499 LONP1 LPA LRCH4 LRFN3 LRP1 LRP3 LRP4 LRP5 LRRC15 LRRC20 LRRC25 LRRC45 LRRC4C LRRC74B LRRC75B LRWD1 LSM4 LSM7 LSP1 LSR LSS LST1 LTB LTK LY6E LY6G6F LYL1 LYNX1 LYPD2 LYPLA2 LZTR1 MAD1L1 MAD2L2 MAF1 MAGEA9 MAGEA9B MAMDC4 MAN1B1 MAN2A2 MAN2B1 MAN2C1 MAP1LC3A MAP2K2 MAP2K7 MAP3K10 MAP3K6 MAPK11 MAPK12 MAPK3 MAPK4 MAPKAPK3 MARCO MASP1 MATK MATN1 MBD3 MC1R MCM2 MCM5 MCOLN1 MCRIP1 MCRIP2 MED16 MEGF6 MEGF8 MEIS3 MELTF MEN1 METTL26 MFSD12 MICA MICOS13 MIF MIIP MLPH MLST8 MMP11 MMP14 MMP2 MMP23B MOB2 MOGS MON1A MOSPD3 MPG MPL MPND MPP2 MPST MPV17L2 MRC2 MRM1 MROH2A MROH2B MRPL23 MRPL28 MRPL41 MRPL49 MRPL53 MRPL54 MRPL55 MRPS18A MRPS2 MRPS21 MRPS26 MST1R MT1X MTLN MUC12 MUC17 MUC2 MUC3A MUC4 MUC5AC MVD MVK MVP MXRA8 MYBBP1A MYBL2 MYBPC3 MYBPH MYG1 MYH13 MYH7 MYL11 MYL5 MYL6 MYL6B MYL9 MYO15B MYO18A MYO1C MYO1F MYO1G MYO7B MYOM3 MYPN MZB1 NAALADL1 NAB2 NACC1 NAGLU NALF1 NANOS3 NAPRT NAT14 NAT9 NBEAL2 NBL1 NCAPH2 NCDN NCF1 NCLN NCR3 NDUFA11 NDUFA13 NDUFA3 NDUFA7 NDUFB10 NDUFB11 NDUFB7 NDUFS6 NDUFS7 NDUFS8 NDUFV1 NECAB2 NECAB3 NECTIN1 NEIL1 NELFB NELFE NENF NEU1 NEURL4 NFATC4 NFKBID NFKBIL1 NHLRC4 NIBAN2 NINJ1 NKG7 NKX6-3 NLGN4X NLRP12 NLRP4 NLRP6 NLRX1 NME2 NMRAL1 NOC4L NOL12 NOP10 NOP2 NOP53 NOP9 NOS1 NOSIP NOTCH4 NPDC1 NPEPL1 NPFFR1 NPM3 NPRL2 NPY4R NR1H2 NR2C2AP NR2F2 NR2F6 NR4A1 NRAP NRGN NRK NSMF NSUN5 NT5C NTHL1 NTMT1 NTN3 NTRK1 NTRK3 NUBP1 NUBP2 NUCB1 NUDT1 NUDT14 NUDT17 NUDT18 NUDT22 NUDT8 NXF2 NXF2B OAZ1 OGDHL OGFOD3 OGFR OPCML OPLAH OPRK1 OSBPL5 OSBPL7 OTOF OTOG OTUB1 P2RX4 P2RX5 P2RX6 P3H4 PABPC1L2B PACS2 PADI6 PAFAH1B3 PAGR1 PAMR1 PANK3 PANK4 PAQR4 PARD6A PARP10 PARVG PASD1 PATE1 PAX7 PAXX PCBP4 PCDH1 PCDH7 PCDHB1 PCDHGC3 PCDHGC5 PCED1A PCK1 PCNX3 PCOLCE PCP2 PCYT2 PDCD1 PDE11A PDLIM2 PDLIM7 PDXP PDZD4 PDZD7 PEAK3 PELI3 PEMT PES1 PET100 PEX16 PEX6 PFDN6 PFKL PFN1 PGA5 PGAP3 PGGHG PGLS PGLYRP1 PGLYRP4 PGPEP1 PHB1 PHETA1 PHETA2 PHGDH PHLDB3 PHPT1 PHYHD1 PI16 PI3 PIAS4 PICK1 PIDD1 PIGQ PIGT PIH1D1 PIK3R2 PILRB PIP5K1C PIRT PITPNM1 PKD1 PKD1L2 PKHD1 PKN1 PKNOX2 PKP1 PLA2G4E PLA2G4F PLA2G5 PLAAT4 PLCB3 PLCD1 PLCD3 PLCXD3 PLD2 PLD3 PLD4 PLD5 PLEC PLEKHG4 PLEKHG4B PLEKHG5 PLEKHJ1 PLEKHM2 PLIN4 PLOD1 PLOD3 PLXNB1 PLXNB2 PMF1 PMM1 PNKD PNKP PNLIPRP1 PNMA6A PNMA8B PNPLA2 PNPLA6 POC1A PODXL2 POLD1 POLD2 POLDIP3 POLE3 POLM POLR1H POLR2F POLR2I POLR2L POLRMT POM121L2 POMGNT1 POR PORCN POU6F2 PPAN PPDPF PPFIA3 PPM1M PPP1CA PPP1R12C PPP1R14B PPP1R15A PPP1R27 PPP1R35 PPP1R37 PPP2R2C PPP4C PQBP1 PRADC1 PRAM1 PRAMEF15 PRAMEF5 PRAMEF8 PRDX2 PRDX5 PRICKLE3 PRKAA2 PRKCSH PRKCZ PRMT1 PRMT8 PROM2 PROSER3 PRPF31 PRR29 PRSS36 PRSS55 PRSS8 PRX PSD PSEN2 PSG2 PSG4 PSG8 PSG9 PSMB10 PSMB3 PSMB5 PSMB6 PSMB8 PSMC3 PSMC4 PSMD3 PSMD8 PSMD9 PSMG3 PSTPIP1 PTCHD4 PTCRA PTGDS PTGES2 PTGIR PTK7 PTOV1 PTPA PTPN5 PTPN6 PTPRF PTPRN PTPRU PTRH1 PUF60 PVRIG PWP2 PXDN PYCARD PYCR3 PYGB QARS1 QTRT1 R3HCC1 RAB1B RAB24 RAB33A RAB34 RAB37 RAB3A RABAC1 RABEP2 RABGGTA RACK1 RAD23A RALGDS RANGAP1 RANGRF RARA RASA4B RASAL3 RASGRP2 RASSF7 RBM10 RCE1 RCN3 RECQL4 RELL2 RENBP RETN REX1BD RFNG RFXANK RGL4 RGMA RGS14 RHBDD3 RHBDF1 RHBDF2 RHOC RHOJ RHOT2 RHPN1 RILP RIN1 RING1 RINL RNASEH2A RNASEH2C RNF123 RNF181 RNF183 RNF215 RNF31 RNF40 RNF5 RNH1 ROGDI ROR2 RP1L1 RPL10 RPL13 RPL15 RPL18 RPL18A RPL19 RPL28 RPL29 RPL32 RPL35 RPL36 RPL37 RPL37A RPL7A RPL8 RPLP0 RPLP2 RPP38 RPS10 RPS11 RPS15 RPS16 RPS17 RPS18 RPS19 RPS2 RPS26 RPS28 RPS5 RPS6KA4 RPS6KB2 RPS8 RPS9 RPUSD1 RRAS RRP1 RRP12 RRP7A RRP9 RSPO2 RTEL1 RTL9 RTN2 RUSF1 RUVBL2 RXRG RYR1 S100A4 S1PR2 S1PR4 SAC3D1 SACK1G SALL1 SARS2 SART1 SAXO4 SBF1 SBNO2 SCAMP3 SCAP SCGB2A2 SCN4A SCN5A SCRIB SCRN2 SCUBE1 SCYL1 SDC3 SDF2L1 SDF4 SDSL SEL1L2 SELENOM SELENOO SELENOW SEMA4C SEMA5B SEMA7A SEPTIN1 SEPTIN5 SEPTIN9 SERF2 SERHL2 SERPINA5 SERPINF2 SERTAD1 SF3B5 SFTPC SGF29 SGSM2 SGSM3 SH2B2 SH2D3C SH3BP5 SH3GL1 SH3GLB2 SH3TC1 SHANK2 SHARPIN SHISA4 SHISA6 SHISAL1 SHKBP1 SHMT2 SHPK SIGIRR SIGLEC7 SIPA1 SIRT2 SIRT6 SIRT7 SIT1 SIVA1 SKIC2 SLC12A9 SLC16A3 SLC16A5 SLC17A7 SLC19A3 SLC1A7 SLC22A17 SLC22A2 SLC25A1 SLC25A22 SLC25A25 SLC25A6 SLC26A6 SLC26A9 SLC27A3 SLC27A4 SLC29A4 SLC2A4RG SLC2A6 SLC2A8 SLC30A3 SLC33A2 SLC35B2 SLC35E4 SLC35G6 SLC38A10 SLC39A13 SLC39A3 SLC39A7 SLC41A3 SLC49A3 SLC4A2 SLC4A3 SLC52A2 SLC66A1 SLC67A1 SLC6A1 SLC6A2 SLC6A9 SLC75A1 SLC9A5 SLCO2A1 SLIT3 SLX9 SMARCB1 SMARCD2 SMARCD3 SMIM1 SMIM10L2B SMIM21 SMIM29 SMOX SMPD1 SMPD2 SNAI3 SNAPC2 SNPH SNRPD2 SNTA1 SNX8 SORCS1 SPATA20 SPATA25 SPATA2L SPATA31A1 SPATA31A3 SPATA31A5 SPATA31C2 SPATA31E1 SPATA31F1 SPC24 SPEG SPHK1 SPINDOC SPINT1 SPINT2 SPMIP5 SPNS1 SPNS2 SPNS3 SPOUT1 SPPL2B SPSB1 SPSB2 SPSB3 SPTBN2 SPTBN4 SPTBN5 SRCIN1 SRM SRRM4 SS18L2 SSBP4 SSH3 SSNA1 SSR4 SSUH2 ST14 ST6GALNAC4 ST8SIA2 STAB1 STAP2 STARD10 STARD3 STAT5A STEAP2 STK11IP STK16 STK25 STOML2 STRA6 STUB1 STX10 SULT1A1 SULT1A2 SULT1A3 SUN2 SUPT5H SURF2 SUV39H1 SVOP SYN1 SYNGR2 SYTL1 TACC2 TAF10 TAF6L TAGLN2 TALDO1 TAMALIN TAPBPL TARBP2 TBATA TBC1D10C TBC1D16 TBC1D20 TBC1D3C TBCB TBKBP1 TBL3 TCEA2 TCEAL4 TCF25 TCIRG1 TCL1A TCN2 TEAD3 TECPR1 TEDC1 TEKTIP1 TELO2 TENM2 TESC TEX22 TEX264 TFAP2B TFEB TFPT TFR2 TGM1 TGM3 THAP3 THAP4 THBS3 THEM6 THOC6 THOP1 THSD7B TIMM13 TIMM17B TIMM44 TIMP1 TIPE1 TKT TM7SF2 TMA7 TMC4 TMC6 TMED1 TMEM101 TMEM115 TMEM120A TMEM120B TMEM125 TMEM130 TMEM132A TMEM141 TMEM147 TMEM150B TMEM151B TMEM160 TMEM184B TMEM205 TMEM208 TMEM222 TMEM239 TMEM255B TMEM256 TMEM259 TMEM35A TMEM35B TMEM88 TMSB10 TNFRSF12A TNFRSF14 TNFRSF18 TNFRSF1B TNFRSF4 TNIP2 TNK1 TNK2 TNNI1 TNNI2 TNNT1 TNNT2 TOM1 TOMM22 TOMM40 TONSL TOX3 TP53I13 TPI1 TPM2 TPO TPRA1 TPRN TRABD2B TRAF2 TRAF7 TRAIP TRAPPC14 TRAPPC2L TRAPPC6A TREX2 TRIM28 TRIM29 TRIM47 TRIP10 TRMT1 TRMT112 TRMT2A TRMT61A TRPM2 TRPV2 TRUB2 TSC22D4 TSEN54 TSKU TSNAXIP1 TSPAN15 TSPAN17 TSPAN19 TSPAN32 TSPAN4 TSPO TSPYL1 TSR3 TSSC4 TSTD1 TTC16 TUBA1A TUBA1C TUBA3D TUBA4B TUBB2B TUBB4B TUBGCP6 TUFM TWF2 TYK2 TYMP TYRO3 TYROBP U2AF2 UAP1L1 UBA52 UBA7 UBALD1 UBTD1 UBXN1 UBXN11 UBXN6 UCK1 UCKL1 UGT3A1 UMOD UNC119 UNC13D UNC45A UNC5A UNC93B1 UPK2 UPK3A UQCC2 UQCRC1 UROD USF1 USH1C USP17L13 USP19 USP20 USP5 VAMP5 VARS1 VASP VAV1 VAX1 VILL VMO1 VPS16 VPS18 VPS28 VPS51 VPS9D1 WASHC1 WDR13 WDR18 WDR24 WDR45 WDR46 WDR54 WDR6 WDR62 WDR81 WDR83 WDR83OS WDR90 WDR97 WFDC1 WSCD1 WT1 XAB2 XAGE1B XCL2 XKR5 XPNPEP2 XRCC1 XYLT2 YDJC YIF1A YIF1B YIPF2 YJU2 YPEL3 ZAN ZAP70 ZBTB17 ZBTB39 ZBTB45 ZBTB47 ZBTB48 ZBTB7B ZBTB7C ZC3H12A ZC3H3 ZDHHC1 ZDHHC12 ZDHHC22 ZDHHC8 ZFAND2B ZFPL1 ZFTRAF1 ZFYVE19 ZGLP1 ZGPAT ZMAT5 ZNF296 ZNF316 ZNF337 ZNF408 ZNF414 ZNF423 ZNF446 ZNF469 ZNF500 ZNF513 ZNF517 ZNF593 ZNF683 ZNF76 ZNF768 ZNF775 ZNF784 ZNHIT1 ZNRD2 ZP2 ZSCAN5B
Column: Table_1.xlsx-S3-DEGs-Unnamed_150

Genes (106): ABHD17C ACO1 ADGRA2 ADGRE2 ANXA10 ARHGEF3 ATP8B1 B3GAT2 BAG5 CBLIF CCDC6 CCL2 CCL8 CCR1 CD302 CD38 CHST7 CLOCK CMPK2 CNTD1 CXCL10 DDX60 DEFB1 DTX4 DUSP19 DYNLT5 EGR1 EIF2AK2 EIF4EBP2 FAP FOXD4L6 FOXN3 GNA13 GPR82 H2BC12 H2BC18 HAPSTR1 HBD HERC5 HERC6 HESX1 HNRNPA1L2 IFI44 IFI44L IFIH1 IFIT1 IFIT2 IFIT3 IFIT5 INO80D JAZF1 LAMP3 LITAF MARCKS MGAT2 MMGT1 MRPL50 MX1 MYOZ2 NR4A3 OAS3 P2RY8 PALM2AKAP2 PELI2 PLSCR1 PRLR PROB1 PSMF1 PSPN PTGES3L-AARSD1 RAB21 RANBP3L RBM43 RGS19 RIGI RMI1 RNF43 RSAD2 SAMD8 SFRP4 SLC35G2 SLITRK4 SMNDC1 SNTB1 SOCS1 SPATS2L SPDYE1 SUMO3 TMEM123 TMEM253 TNFSF13B TNS1 TRIM59 TSHB UBE2B UPP1 URGCP-MRPS24 USP18 VASN XAF1 ZNF14 ZNF41 ZNF443 ZNF460 ZNF558 ZNF805
Column: Table_1.xlsx-S3-DEGs-Unnamed_152

Genes (1728): AADACL3 AAMP AARSD1 ABCA2 ABCA4 ABCA7 ABCB6 ABCC12 ABCC8 ABCD1 ABHD14A ABHD17A ABHD8 ACADS ACADVL ACAP1 ACAP3 ACBD7 ACCSL ACD ACER1 ACHE ACOT1 ACOT7 ACP4 ACP5 ACTC1 ACY1 ADA ADAM15 ADAMTS14 ADAMTSL1 ADAMTSL3 ADAP1 ADCK2 ADCK5 ADCY2 ADCY6 ADCY8 ADCYAP1R1 ADGRB2 ADGRE5 ADGRF4 ADGRF5 ADGRL3 ADISSP ADPRS ADRM1 AEBP1 AGPAT2 AIFM3 AIP AIPL1 AK1 AKT1 ALDH1L1 ALDH4A1 ALDOA ALDOC ALKBH2 ALKBH5 ALKBH7 ALS2CL ALYREF AMDHD2 AMER3 AMOTL2 AMPD2 ANAPC11 ANO4 ANO8 ANO9 ANTKMT ANXA6 AP1G2 AP5Z1 APBB1 APBB3 APC2 APEH APH1A APMAP APRT AQP3 AQP7 ARFGAP2 ARHGAP28 ARHGAP36 ARHGAP4 ARHGAP45 ARHGEF1 ARHGEF19 ARHGEF4 ARID5A ARL2 ARL6IP4 ARL6IP5 ARMC5 ARMC6 ARMH1 ARRDC1 ARSA ASIC1 ASIC3 ASL ASMTL ASTN1 ATAD3A ATAD3B ATG2A ATG4D ATG9B ATP12A ATP13A2 ATP1A2 ATP1A3 ATP2B2 ATP4A ATP5F1D ATP5MC2 ATP6V0D1 AUP1 AURKAIP1 AVPR2 AXIN1 B3GALT5 B3GAT3 B3GNT8 B4GALT2 B4GALT7 BABAM1 BAIAP3 BAP1 BASP1 BATF BAX BCAM BCAT2 BCKDHA BCKDK BEST4 BIN1 BLOC1S1 BMP1 BMP8A BOLA2 BOLA2B BOP1 BPIFB1 BRAT1 BRF2 BRINP1 BRMS1 BRSK1 BTBD2 C10orf71 C10orf95 C12orf57 C14orf39 C16orf86 C19orf25 C19orf53 C1QA C1QB C1orf94 C2 C20orf203 C22orf15 C4orf54 C8orf74 CA11 CA4 CA5A CABP1 CACFD1 CACNA1B CACNA1G CACNA1I CACNA1S CACNA2D2 CACNB1 CACTIN CALHM1 CALHM2 CAMK2B CAPG CAPN1 CAPN11 CAPN12 CAPN9 CARD9 CARMIL2 CASQ2 CASTOR1 CATSPER1 CAVIN3 CBR1 CCDC102A CCDC106 CCDC107 CCDC12 CCDC124 CCDC134 CCDC137 CCDC142 CCDC154 CCDC167 CCDC183 CCDC22 CCDC24 CCDC33 CCDC40 CCDC51 CCDC60 CCDC74B CCDC78 CCDC85B CCDC86 CCDC88B CCDC9 CCHCR1 CCL3 CD151 CD247 CD27 CD276 CD2BP2 CD300C CD300LG CD320 CD37 CD52 CD6 CD7 CD79B CD81 CD82 CD8B2 CDC34 CDC37 CDC42BPG CDCP1 CDH20 CDHR2 CDK10 CDK3 CDK5 CDK5RAP3 CDT1 CEBPD CELSR2 CELSR3 CEND1 CENPX CEP131 CERS4 CES3 CES5A CFAP119 CFAP410 CGNL1 CHCHD5 CHIA CHID1 CHLSN CHMP1A CHPF CHRNA2 CHRNB4 CHST13 CHTF18 CIAO2B CIAO3 CIB1 CIDEB CIMIP2A CIRBP CISD3 CKB CLCA1 CLCN1 CLCN7 CLDN15 CLDN5 CLDND2 CLEC11A CLEC18A CLEC18B CLEC18C CLIC3 CLIP2 CLMB CLN3 CLPP CLTB CLUH CMTM3 CMTM5 CNGA3 CNTNAP5 CNTROB COL15A1 COL18A1 COL1A1 COL20A1 COL22A1 COL2A1 COL4A2 COL5A1 COL6A2 COMMD4 COMT COMTD1 COPE CORO1A CORO1B CORO6 CORO7 COXFA4L2 CPLANE2 CPNE7 CPSF1 CPT1C CRACR2B CRB3 CRELD2 CRIP1 CRIP2 CROCC2 CSMD2 CSNK1E CTDSP1 CTRC CTSD CTSF CTSW CTU1 CTU2 CUEDC2 CUL7 CX3CL1 CXCR3 CXCR4 CXCR5 CXXC1 CYB5D1 CYBA CYC1 CYP27A1 CYP4F8 CYTH2 CYTH4 D2HGDH DAB2IP DACT2 DALRD3 DAO DAPK3 DBN1 DBP DCAF15 DCHS1 DCXR DDA1 DDOST DDRGK1 DDX39A DDX41 DDX49 DDX54 DECR2 DEF6 DEFA1 DEGS2 DES DEXI DGAT1 DGAT2 DGCR6 DGCR6L DGKQ DGKZ DHCR7 DHPS DHRS13 DIO2 DIPK1B DIPK1C DISP3 DLGAP3 DLK2 DMAP1 DMBT1 DMPK DNAI2 DNAJB2 DNAJC5 DNASE1L1 DNLZ DOHH DOK1 DOK2 DPEP2NB DPF1 DPM3 DPP3 DPP6 DPP7 DPYSL4 DRAP1 DRC5 DRC7 DRD1 DRD2 DSCAM DSCAML1 DUS1L DUS3L DUSP2 DVL1 DVL2 DYNC2I2 DYRK1B DYTN E2F1 E4F1 ECE2 ECSIT EDF1 EEF1D EEF1G EEF2 EEPD1 EFNB1 EGFL7 EGFL8 EGFR EGLN2 EIF3G EIF3K EIF4EBP1 EIF6 ELAVL4 ELMO3 ELN ELOB EMC6 EMC9 EMID1 EMILIN1 EML2 EMP2 EMP3 ENDOG ENG ENGASE ENKD1 ENO1 ENO3 ENPP7 ENTREP1 EPHA1 EPHA10 EPHA5 EPHB3 EPN3 EPS8L2 ERBB2 ERCC2 ERF ERGIC1 ERMN ERVV-2 ESPN ESRP2 ESRRA ETHE1 ETNK2 ETV3L EVA1B EVI5L EVPL EXOSC5 EXTL1 EYA4 F12 F2RL3 FAAH FAAP100 FADS2 FADS3 FAM131B FAM13C FAM151A FAM174C FAM178B FAM219B FAM3A FAM3D FAM50A FARSA FASTK FAU FBLN2 FBXL15 FBXL19 FBXL6 FBXO17 FBXO2 FBXO24 FBXO44 FBXO6 FBXW5 FBXW9 FCGBP FCGRT FCHO1 FCN2 FDX2 FDXR FEN1 FERMT3 FES FGD1 FGF17 FGF20 FGFBP2 FGFRL1 FHL3 FIS1 FITM1 FIZ1 FKBP2 FKBP8 FLAD1 FLG FLII FLNA FLT3LG FLYWCH1 FLYWCH2 FMN2 FNDC1 FOLR2 FOLR3 FPGS FREY1 FRMD1 FRMPD2 FRRS1L FSCN2 FSD1 FSTL3 FUOM FUT7 FZR1 G6PD GAA GABRP GADD45B GADD45GIP1 GALE GALK1 GALNT17 GALNT18 GALT GAMT GAPDH GAS2L1 GATA1 GCAT GCHFR GCKR GDI1 GDNF GET3 GFAP GFER GFUS GGT1 GGTLC2 GHDC GHRHR GIMAP2 GIMAP4 GIPC1 GIT1 GJB4 GJC2 GLI2 GLI4 GLYCTK GMPPB GNA15 GNB2 GNLY GNMT GOLGA6B GOLGA6L1 GOLGA6L2 GOLGA6L22 GOLGA6L6 GP2 GP9 GPAA1 GPC1 GPD1 GPR108 GPR137 GPR162 GPR26 GPR78 GPRC5C GPS1 GPSM1 GPT GPX4 GPX6 GRAP GRAPL GRIA1 GRID1 GRID2IP GRIK3 GRIN2A GRK2 GRK6 GRM4 GRM8 GRN GRWD1 GSDMD GSG1L GSTP1 GTF2F1 GTF2H4 GTF2IRD1 GTF3C5 GTPBP6 GUCA1B GUK1 GZMM H1-4 H2AC11 H2AC20 H2BC11 H4C11 H4C2 H4C5 HABP2 HACL2 HAGH HAGHL HAP1 HAUS7 HBM HBQ1 HCFC1R1 HCK HCST HDAC11 HDAC5 HDGFL2 HDHD5 HECW1 HES6 HEXIM2 HGH1 HGS HID1 HINT2 HIP1R HK3 HLA-C HLA-DRB1 HLA-G HMCN2 HMG20B HNF1B HNF4A HNRNPCL3 HOMER3 HRAS HRG HROB HSD17B10 HSD17B8 HSD3B7 HSF4 HSFX1 HSPBP1 HSPG2 HUNK HYAL2 HYAL3 HYI ICAM2 ICAM3 ID2 IDH3G IER2 IFITM2 IFITM5 IFRD2 IGDCC4 IGFBP6 IGFN1 IGLL5 IGSF1 IGSF8 IKBKE IKBKG IL17RC IL1RAPL1 IL21R IL27RA IL40 IL9R IMP4 IMPA2 IMPDH1 INHBB INKA1 INO80B INSRR INSYN1 INTS1 INTS11 INTS5 IPO4 IRF3 IRF7 ISG15 ISOC2 ISYNA1 ITGA2B ITGA7 ITGB7 ITIH3 ITM2C ITPKC ITPRID1 IZUMO4 JMJD8 JOSD2 KANK4 KATNB1 KCNG4 KCNH2 KCNH3 KCNIP3 KCNK16 KCNK5 KCNK7 KCNK9 KCNN4 KCNQ1 KCNT1 KCTD17 KCTD2 KEAP1 KHK KIAA1549L KIAA1755 KIF18B KIF19 KIF1A KIF6 KIFC2 KIRREL1 KLC2 KLC3 KLF16 KLHDC3 KLHL17 KLHL25 KMT5C KNCN KPNA7 KRABD3 KRT13 KRT18 KRT26 KRT6A KRT7 KRT79 KRT86 LAG3 LAGE3 LAMA1 LAMB2 LAMB3 LAMC3 LAMTOR2 LAMTOR4 LARGE2 LAT LCK LCN12 LCN8 LDHD LENG1 LGALS1 LGALS2 LGALS4 LILRA4 LIM2 LIMS2 LIN28B LLGL1 LLGL2 LMAN2 LMF1 LMF2 LMNA LMNB2 LMTK3 LOC102724159 LONP1 LPA LRCH4 LRP1 LRP3 LRP4 LRP5 LRRC15 LRRC25 LRRC45 LRRC71 LRRC74B LRRC75B LRWD1 LSM4 LSM7 LSP1 LSR LSS LTB LTBP4 LTK LY6G6F LYL1 LYNX1 LYPD2 LYPLA2 LZTR1 MAD1L1 MAD2L2 MAF1 MAGEA9 MAGEA9B MAMDC4 MAN2B1 MAN2C1 MAP1LC3A MAP1S MAP2K2 MAP2K7 MAP3K11 MAP3K6 MAPK11 MAPK12 MAPK3 MAPK4 MAPKAPK3 MASP1 MATK MATN1 MBD3 MC1R MCM2 MCM5 MCOLN1 MCRIP1 MCRIP2 MED16 MEGF6 MELTF MEN1 MEPCE METTL26 MFAP4 MFSD12 MICOS13 MIF MIIP MLST8 MMP11 MMP14 MMP17 MMP2 MMP23B MMP9 MOB2 MOGS MON1A MOSPD3 MPG MPL MPND MPST MPV17L2 MRC2 MRM1 MROH2A MROH2B MRPL23 MRPL28 MRPL41 MRPL49 MRPL53 MRPL54 MRPL55 MRPS18A MRPS21 MRPS26 MST1 MST1R MT1X MUC12 MUC17 MUC2 MUC3A MUC4 MUC5AC MVD MVP MXRA8 MYBBP1A MYBL2 MYBPC3 MYBPH MYG1 MYH13 MYH7 MYL5 MYL6B MYL9 MYO15B MYO18A MYO1C MYO1F MYO1G MYO7B MYOM3 MYPN MZB1 NAALADL1 NAB2 NACC1 NAGLU NALF1 NANOS3 NAPRT NAT14 NAT9 NBEAL2 NBL1 NCAPH2 NCLN NDUFA11 NDUFA13 NDUFA3 NDUFA7 NDUFB11 NDUFB7 NDUFS7 NDUFS8 NDUFV1 NECAB2 NECAB3 NECTIN1 NELFB NELFE NENF NEURL4 NFATC4 NFKBID NHLRC4 NHP2 NIBAN2 NIBAN3 NINJ1 NKG7 NKX6-3 NLGN4X NLRP12 NLRP4 NLRP6 NLRX1 NMRAL1 NOC2L NOC4L NOL12 NOP10 NOP2 NOP53 NOS1 NOSIP NOTCH4 NPDC1 NPEPL1 NPFFR1 NPM3 NPSR1 NPY4R NR1H2 NR2C2AP NR2F2 NR2F6 NR4A1 NRAP NRK NSUN5 NT5C NTHL1 NTMT1 NTN3 NTRK1 NUBP2 NUCB1 NUDT1 NUDT14 NUDT17 NUDT18 NUDT22 NUDT8 NXF2 NXF2B OAZ1 OBSCN OGDHL OGFOD3 OPCML OPLAH ORAI3 ORM1 OTOG P2RX1 P2RX5 P3H4 PADI4 PADI6 PAFAH1B3 PAGR1 PAMR1 PAQR4 PARD6A PARP10 PARVG PASD1 PATE1 PAX7 PAXX PCBP4 PCDH1 PCDHB1 PCDHGC5 PCED1A PCK1 PCNX3 PCOLCE PCP2 PCYT2 PDCD1 PDE11A PDGFB PDLIM2 PDLIM7 PDXP PDZD4 PDZD7 PDZRN4 PEAK3 PELI3 PEMT PES1 PEX16 PFKL PFN1 PGA4 PGA5 PGAP3 PGAP6 PGGHG PGLS PGLYRP1 PGLYRP4 PHB2 PHETA1 PHETA2 PHPT1 PI16 PIAS4 PICK1 PIDD1 PIGQ PIGT PIH1D1 PIK3R2 PILRB PIP5K1C PIRT PITPNM1 PKD1 PKD1L2 PKN1 PKNOX2 PKP1 PLA2G4F PLAAT4 PLCB3 PLCD1 PLCD3 PLCXD3 PLD2 PLD3 PLD4 PLEC PLEKHG4 PLEKHG4B PLEKHG5 PLEKHJ1 PLEKHM2 PLIN4 PLOD1 PLOD3 PLXNB1 PLXNB2 PMF1 PNKD PNKP PNLIPRP1 PNMA6A PNMA8B PNPLA2 PNPLA6 POC1A PODXL2 POLD1 POLD2 POLE3 POLR1H POLR2F POLR2I POLR2L POLRMT POM121L2 POMGNT1 PPAN PPDPF PPFIA3 PPM1M PPP1CA PPP1R12C PPP1R14B PPP1R15A PPP1R35 PPP1R3G PPP2R2C PPP2R3B PPP4C PQBP1 PRAMEF8 PRDX2 PRDX5 PRICKLE3 PRKAR1B PRKCSH PRMT1 PRMT8 PROM2 PRPF31 PRR29 PRRT3 PRSS36 PRSS55 PRSS8 PRX PSD PSEN2 PSG2 PSG4 PSG8 PSG9 PSMB10 PSMB5 PSMB6 PSMC3 PSMC4 PSMD3 PSMD8 PSMD9 PSTPIP1 PTCHD4 PTCRA PTGDS PTGES2 PTGIS PTK7 PTOV1 PTPN23 PTPN5 PTPRF PTPRN PTPRU PTRH1 PUF60 PVRIG PWP2 PXDN PYCARD PYCR3 PYGB QARS1 QTRT1 R3HDM4 RAB1B RAB33A RAB3A RABAC1 RABEP2 RABGGTA RACK1 RAD23A RAD9A RANGRF RARA RASA4B RASAL3 RASGRP2 RASSF7 RBM10 RCE1 RECQL4 RELL2 RENBP RETN REX1BD RFNG RFXANK RGL4 RGMA RGS14 RHBDD3 RHBDF1 RHOC RHOJ RHOT2 RHPN1 RIC8A RILP RIN1 RING1 RINL RNASEH2A RNASEH2C RNF123 RNF181 RNF215 RNF31 RNF40 RNH1 ROGDI ROR2 RP1L1 RPL10 RPL13 RPL15 RPL17-C18orf32 RPL18 RPL18A RPL19 RPL26L1 RPL28 RPL29 RPL3 RPL32 RPL35 RPL36 RPL37A RPL7A RPL8 RPLP0 RPLP2 RPP25L RPP38 RPS10 RPS11 RPS15 RPS19 RPS2 RPS26 RPS28 RPS5 RPS6KA4 RPS6KB2 RPS8 RPS9 RPUSD1 RRAS RRP12 RRP7A RRP9 RTEL1 RTL9 RTN2 RUSF1 RUVBL2 RXRG RYR1 S100A1 S1PR1 S1PR2 S1PR4 SAC3D1 SACK1G SALL1 SAMD1 SART1 SAXO4 SBF1 SBNO2 SCAMP3 SCAP SCGB2A2 SCN4A SCN5A SCRIB SCRN2 SCUBE1 SCYL1 SDF2L1 SDF4 SDSL SEL1L2 SELENOM SELENOO SELENOW SELPLG SEMA4C SEMA5B SEMA6C SEMA7A SEPTIN1 SEPTIN5 SEPTIN9 SERF2 SERPINA5 SERPINF2 SERTAD1 SF3B5 SFRP5 SFTPC SGF29 SGSM2 SGSM3 SH2B2 SH3GL1 SH3GLB2 SH3TC1 SHANK2 SHARPIN SHISA4 SHISA6 SHISAL1 SHKBP1 SHMT2 SHPK SHROOM4 SIGIRR SIGLEC7 SIPA1 SIRT6 SIT1 SLC11A1 SLC12A9 SLC16A3 SLC16A5 SLC17A7 SLC19A3 SLC1A7 SLC22A17 SLC22A2 SLC25A1 SLC25A22 SLC25A29 SLC25A6 SLC26A6 SLC26A9 SLC27A3 SLC27A4 SLC29A4 SLC2A6 SLC30A3 SLC33A2 SLC35B2 SLC35E4 SLC35G6 SLC39A13 SLC41A3 SLC43A1 SLC49A3 SLC4A2 SLC4A3 SLC52A2 SLC66A1 SLC6A1 SLC6A2 SLC6A9 SLC75A1 SLC9A3 SLCO2A1 SLX9 SMARCD2 SMIM1 SMIM10L2B SMIM21 SMIM29 SMPD1 SMPD2 SNAI3 SNAPC2 SNPH SNRPD2 SNTA1 SNX22 SNX8 SORCS1 SPATA20 SPATA25 SPATA2L SPATA31A1 SPATA31A3 SPATA31A5 SPATA31A7 SPATA31C2 SPATA31E1 SPATA31F1 SPC24 SPHK1 SPHK2 SPINT1 SPINT2 SPNS1 SPNS2 SPNS3 SPOUT1 SPSB2 SPSB3 SPTBN2 SPTBN4 SPTBN5 SRCIN1 SRM SRRM4 SS18L2 SSBP4 SSH3 SSNA1 SSR4 SSUH2 ST14 ST6GALNAC4 ST8SIA2 STAB1 STAP2 STARD10 STAT5A STK16 STRA6 STX10 SULT1A2 SULT1A3 SUN2 SUV39H1 SVOP SYN1 SYNGR2 SYT13 SYTL1 TACC2 TAF6L TAGLN2 TALDO1 TAMALIN TANGO2 TAPBPL TARBP2 TAS1R3 TBATA TBC1D10A TBC1D10C TBC1D16 TBC1D3C TBL3 TCEA2 TCEAL4 TCF25 TCIRG1 TCL1A TCN2 TECPR1 TEDC1 TEKTIP1 TELO2 TENM2 TESC TEX22 TEX264 TFEB TFPT TGM1 TGM3 THAP3 THAP4 THBS3 THEM6 THOC6 THOP1 THSD7B TIMM13 TIMM17B TIMP1 TIPE1 TKT TM7SF2 TM9SF1 TMA7 TMC4 TMED1 TMEM101 TMEM115 TMEM120A TMEM125 TMEM130 TMEM132A TMEM141 TMEM147 TMEM150B TMEM151B TMEM160 TMEM191B TMEM205 TMEM208 TMEM239 TMEM256 TMEM259 TMEM35A TMEM35B TMEM39B TMEM88 TMEM91 TMIGD2 TMSB10 TNFRSF12A TNFRSF18 TNFRSF1B TNFRSF4 TNK1 TNNI1 TNNI2 TNNT1 TNNT2 TNR TOM1 TOMM22 TOMM6 TONSL TOP3B TOX2 TOX3 TP53I13 TPM2 TPO TPRA1 TPRG1L TPRN TRABD2B TRAF2 TRAF7 TRAPPC6A TREX2 TRIM29 TRIM47 TRIP10 TRMT1 TRMT112 TRMT2A TRMT61A TRPV2 TSEN54 TSKU TSNARE1 TSPAN15 TSPAN17 TSPAN19 TSPAN32 TSPAN4 TSPO TSPOAP1 TSPYL1 TSR3 TSSC4 TSTD1 TTC16 TTC24 TTLL12 TUBA1A TUBA1C TUBA4A TUBA4B TUBB2B TUBB4B TUBGCP6 TUFM TWF2 TYK2 TYMP TYRO3 U2AF2 UAP1L1 UBA52 UBA7 UBALD1 UBTD1 UBXN1 UBXN6 UCKL1 UMOD UNC13D UNC45A UNC5A UNC93B1 UPK2 UPK3A UQCC2 UQCRC1 UROD USH1C USP19 USP20 USP5 VAMP5 VANGL2 VARS1 VASP VAV1 VAX1 VILL VMO1 VPS16 VPS18 VPS28 VPS51 VPS9D1 VWF WASHC1 WDR13 WDR18 WDR24 WDR45 WDR46 WDR54 WDR6 WDR81 WDR83 WDR90 WDR97 WFDC1 WSCD1 WT1 XAB2 XAGE1B XCL2 XKR5 XPNPEP2 XRCC1 XYLT2 YDJC YIF1A YIF1B YIPF2 YJU2 ZAN ZAP70 ZBTB17 ZBTB45 ZBTB47 ZBTB48 ZBTB7B ZBTB7C ZC3H12A ZC3H3 ZCCHC18 ZDHHC1 ZDHHC12 ZDHHC22 ZFAND2B ZFPL1 ZFPM1 ZFTRAF1 ZGLP1 ZGPAT ZMAT5 ZNF296 ZNF316 ZNF337 ZNF414 ZNF423 ZNF446 ZNF469 ZNF500 ZNF513 ZNF517 ZNF593 ZNF653 ZNF683 ZNF688 ZNF768 ZNF775 ZNF784 ZNHIT1 ZNRD2 ZP2 ZSCAN5B ZSCAN5C ZSWIM8
Column: Table_1.xlsx-S3-DEGs-Unnamed_154

Paper: PMC10912564 (part 8 of 10)
